Source: Rummagene, which extracts columns of genes from supplementary tables. Genes are given as human symbols even where the study used another organism, and not in the table's order.

Genes (64): HRAS, CTSL, IL11, TRIML2, SOX9, SOCS2, RAB5IF, IER3, GLIPR1, NUAK2, FAM111B, FGB, CCL2, NFKBIE, CSRNP1, FOS, ZC3H12A, KLF4, IL6, DUSP1, ZNF805, CXCL3, DDIT3, NDUFAF8, APOL2, CCN2, RHOB, TIPARP, HES1, ZBTB18, TMEM208, GEM, NFKB2, IRF1, EGR1, CXCL8, KLF10, FOSL1, FGD6, FOXC1, KDM6B, CXCL2, JUN, FOSB, PPP1R15A, TIMM13, EFNA1, H2AC17, PIGA, NFKBIA, NFKBIZ, CCNL1, DUSP5, FGFR4, ZFP36, KLF6, JUNB, BIRC3, ARRDC3, TNFAIP3, NDUFA1, PER1, HILPDA, RPUSD2
Column: mmc3.xlsx-Table_S3A_-_siTOP1_vs_siSCR-GeneID; mmc3.xlsx-Table_S3B_-_no_siRNA_vs_siSCR-GeneID
Caption: (fold change > 1.5, adjusted p value [padj] < 0.05; Figures 2B and 2C; **Tables S3**)  Table S3. Differential expression analysis (RNA-seq) for siRNA-treated infected A549-ACE2 cells, related to Figure 2Table S3A: Fold change and associated significance values for genes that are differentially expressed (Fold change > 1.5, p.adj < 0.05) in siTOP1 cells when compared to siSCR treated cells. logFC: log2 fold change TPT/DMSO conditions; AveExpr: average log2-expression across all samples; t: moderated t-statistic; P.value: raw p value; adj.P.Value: adjusted p value; B: log-odds that the genes is differentially expressed. Table S3B: Same genes shown in Table S4A, but showing the fold changes and associated significance values for in no siRNA treated (no siRNA) cells when compared to siSCR treated cells. logFC: log2 fold change TPT/DMSO conditions; AveExpr: average log2-expression across all samples; t: moderated t-statistic; P.value: raw p value; adj.P.Value: adjusted p value; B: log-odds that the genes is differentially expressed. Table S3C: Gene ontology (pathway) analyses pathway analysis for downregulated genes listed in Figure 2B and Table S4. Table S3D: Gene lists for all expressed, TOP1 dependent and TOP1 independent genes. Shown are the log2FC, AveExpr, t-stat, p values, adjusted p values and B-stats for the siSCR infected versus siSCR uninfected contrast, used to define infection induced genes. Genes that are induced by infection are indicated by “1” in Column I. Genes that are TOP1 dependent and induced by infection are indicated by “1” in Column J. Genes that are Infection induced and TOP1 independent are indicated by “1” in Column K

Genes (67): NFKB2, KLF10, NFKBIA, NFKBIE, H2AC17, IL6, NDUFA1, IER3, ZNF805, GEM, SOCS2, SOX9, TNFAIP3, ARRDC3, TIMM13, CXCL8, JUNB, ZFP36, PIGA, HES1, CXCL2, APOL2, FGB, KLF4, CCN2, DDIT3, FGD6, FGFR4, MT-ND3, FOXC1, PPP1R15A, KDM6B, TIPARP, KLF6, HRAS, ZC3H12A, RPUSD2, IL11, CCL2, PER1, TRIML2, NDUFAF8, GLIPR1, RHOB, NFKBIZ, MT-CO1, IRF1, EGR1, EFNA1, HILPDA, FOS, JUN, TMEM208, DUSP5, CCNL1, CXCL3, FAM111B, CSRNP1, NUAK2, CTSL, BIRC3, FOSB, MT-CO3, RAB5IF, ZBTB18, DUSP1, FOSL1
Column: mmc3.xlsx-Table_S3A_-_siTOP1_vs_siSCR-Symbol; mmc3.xlsx-Table_S3B_-_no_siRNA_vs_siSCR-Symbol

Paper: PMC8008343
